Source: Rummagene, which extracts columns of genes from supplementary tables. Genes are given as human symbols even where the study used another organism, and not in the table's order.

Genes (12): SLC7A11 FBXO28 SOX13 MT-CO1 NDUFS2 NADK GPX4 NADK2 TRAF2 SDHA ACSL4 UQCRC2
Column: 41467_2024_48307_MOESM1_ESM.pdf-3-Antibody

Paper: PMC11106335
